Paper: PMC7156377
Source: Rummagene, which extracts columns of genes from supplementary tables. Genes are given as human symbols even where the study used another organism, and not in the table's order.

Column: 41598_2020_Article_63310.nxml--Gene_symbol
Caption: up- or downregulated by a combination of everolimus plus gefitinib are summarized in Table **3**  Differentially expressed genes in CAL-51 cells treated with everolimus and gefitinib alone and in combinationEGFRMYCCDKN1CCASP9KRASIGFRVEGFACDH1TP53BRAFCCNE1CHEK1CHEK2CCNA1FOSCCNB1
Genes (47): ABCB1, ABCG2, AKT1, BAX, BCL2, BRAF, BRCA1, CASP3, CASP8, CASP9, CCNA1, CCNB1, CCND1, CCNE1, CDH1, CDK2, CDK4, CDK6, CDKN1A, CDKN1B, CDKN1C, CDKN2A, CHEK1, CHEK2, E2F1, EGFR, ERBB3, FOS, GAPDH, IGF1R, KRAS, MAPK1, MAPK3, MET, MMP9, MTOR, MYC, NOS2, PARP1, PARP2, PIK3CA, PLAU, PTEN, RB1, TP53, VEGFA, XIAP

Column: 41598_2020_Article_63310.nxml--Genea
Genes (16): BRAF, CASP9, CCNA1, CCNB1, CCNE1, CDH1, CDKN1C, CHEK1, CHEK2, EGFR, FOS, IGF1R, KRAS, MYC, TP53, VEGFA
